Paper: PMC12664603 (part 2 of 2)
Gene lists read by software from the paper's tables and supplementary files (Rummagene). Names were converted to human gene symbols, whatever the organism studied; row order is not kept.

Column: mmc7.xlsx-high_P11-gene_name
Genes (33): ACTA2, ACTG2, ADRA2A, AGR2, CLU, CYP3A5, FLNA, FN1, GBP1, GBP2, GCN1, IFI6, IGFBP3, KRT6A, KRT6B, KRT6C, LAMC1, MALT1, MYL9, NFATC3, NPC1, PPFIBP2, RASEF, S1PR3, SIPA1L2, TAGLN2, THBS1, TMSB4X, TRIM49D1, TRIM49D2, UGT2B11, UGT2B28, VIM

Column: mmc7.xlsx-low_P11-gene_name
Genes (34): AJM1, AMOTL1, BMX, CAMK2N1, CARNMT1, CERS4, CGNL1, CTXN1, DDC, ESPN, F5, GGT1, GIMAP6, GRB10, H2AC18, H2AC19, H2AC20, H2BC21, H2BC5, H3C10, KLHL1, KRT19, LAMA1, LRRN1, MANEA, NXN, PEG3, PLA2G2A, RAMP1, SEMA6A, SESN3, STC1, STK24, STK40

Column: mmc9.xlsx-TableS8_DESeq_CSS48_scr_vs_CSS4-Unnamed_1
Genes (928): AADAT, ABAT, ABCB11, ABHD3, ABHD4, ACADM, ACOT7, ACSF2, ACTR3, ADAP1, ADIPOR1, ADIPOR2, ADK, ADORA2A, ADPGK, ADRB2, ADSS2, AGBL3, AGO1, AGT, AHI1, AJM1, AKAP10, AKTIP, ALDH1A2, ALDH3B2, ALG5, ALOXE3, ALPK2, AMMECR1, AMOTL1, ANGEL1, ANKRD29, ANKRD36, ANKRD40, ANKRD46, ANKUB1, ANP32B, ANP32E, ANXA4, ANXA5, AP2B1, AP3M1, AP4E1, API5, APMAP, APOBEC3D, APOL2, APOL3, APOO, AR, ARCN1, ARHGAP18, ARHGAP6, ARHGEF2, ARHGEF28, ARHGEF39, ARL5B, ARNT, ARRB2, ARRDC4, ASNS, ASPH, ASS1, ATAD2, ATE1, ATF3, ATF4, ATF7, ATF7-NPFF, ATG16L2, ATP2B4, ATP7A, ATXN1, AUTS2, B3GAT3, BARD1, BBOF1, BCAP29, BCAS1, BCCIP, BCL2L12, BDH2, BIRC5, BLOC1S1, BLTP3A, BMPR1B, BMS1, BNIP2, BRCA1, BRD2, BRDT, BSPRY, BTBD9, BTN3A2, BTN3A3, BUB1, BUB1B, BUD23, C12orf76, C18orf54, C1QTNF6, C1orf21, C1orf210, C5orf63, C9orf43, CALR, CAMK2N1, CARS1, CASC3, CASP7, CAST, CBLN2, CBX5, CCDC117, CCDC124, CCDC136, CCDC71L, CCDC83, CCNB1, CCNB2, CCNH, CCPG1, CCT6A, CD24, CD55, CDC20, CDC25B, CDC25C, CDC42SE1, CDC45, CDC6, CDCA2, CDCA3, CDK1, CDK2, CDK2AP2, CDK5R1, CDK5RAP2, CDKN3, CEBPD, CEBPG, CEL, CENPK, CENPM, CENPU, CEP128, CEP55, CERS4, CFL2, CHAC1, CHCHD4, CHORDC1, CHRNA5, CHST14, CILK1, CIP2A, CIT, CITED2, CKAP2L, CLDN12, CLDND2, CLIP1, CLN5, CLN6, CLOCK, CMSS1, CMTM4, CNOT9, COG4, COIL, COL3A1, COL7A1, COLGALT1, COPG1, COPZ1, CPSF7, CREB3L2, CRIM1, CROT, CRYAB, CRYBG1, CSRP1, CTPS1, CTSL, CTSO, CTSZ, CUX1, CXCR4, CYP2J2, CYP3A5, CYP3A7, CYP3A7-CYP3A51P, DAP, DARS1, DBF4B, DCAF12, DCP2, DDC, DDI2, DDOST, DDX18, DEK, DEPDC1, DEPDC1B, DHFR, DIAPH3, DIO1, DLG2, DLGAP5, DMBX1, DMGDH, DNA2, DNAAF11, DNAH5, DNAH8, DNAJB9, DNAJC10, DOC2B, DOCK4, DONSON, DPH6, DPY19L1, DRAM2, DSG2, DTL, DUSP10, DYNC2I2, DYNLT2B, DYNLT3, E2F2, EAPP, ECT2, EDARADD, EDEM3, EEF1AKMT4, EGF, EGFR, EHD4, EHF, EI24, EIF2S1, EIF4B, EIF4EBP1, EIF5A2, ELOVL1, ELOVL6, EME1, EMP1, ENOX2, ENPP5, ENTPD3, ENTPD5, ENTREP3, EPDR1, EPHA4, EPHA7, ERCC6L, ERLIN1, ERO1A, ESCO2, ESPL1, ESYT1, EXOSC8, FAABTP, FAM110B, FAM114A2, FAM162A, FAM174B, FAM184B, FAM219B, FAM47E-STBD1, FAM76A, FANCE, FANCG, FANCI, FARSB, FBXO7, FDXACB1, FGFR1, FHOD3, FICD, FKBP11, FKBP9, FLNA, FNDC3B, FOCAD, FRAT2, FRMPD2, FSIP1, FSTL1, FTCDNL1, FURIN, FUT3, FUT4, FYRD1, FZD3, GABARAPL1, GALNT10, GALNT11, GALNT7, GANAB, GAPDH, GAREM1, GART, GATAD1, GCC2, GCLC, GDPD1, GET3, GGCT, GIMAP6, GINS4, GLT8D1, GLYATL2, GMPPA, GOLGA6L10, GOLGA6L4, GOLGA6L9, GPD1L, GPD2, GPR137C, GPR155, GPR180, GPX8, GRB10, GRIK2, GRIP1, GSTA4, GSTK1, GTF2E1, GTPBP2, GTSE1, H1-4, H2BC26, H2BC5, H4C16, H4C5, HAUS4, HEG1, HES1, HFE, HIPK1, HJURP, HLA-DMA, HMGB2, HMGN5, HOPX, HPRT1, HPSE, HSD11B2, HSD17B4, HSD17B8, HSP90AB1, HSPA12B, HSPA14, HSPA4L, HSPB8, HYAL3, IARS1, ICE1, ID2, IDNK, IFT122, IFT57, IGF2BP3, IGF2R, IGFBP2, IGFBP3, INAFM2, INCENP, IPO5, IPO7, IQGAP1, IQGAP3, IRF6, ISYNA1, ITGA5, ITGB5, ITPR3, JOSD1, KATNAL1, KBTBD2, KBTBD8, KCNC4, KCNG1, KCNK5, KCTD9, KDELR2, KIAA0408, KIAA1191, KIF11, KIF14, KIF15, KIF18A, KIF20A, KIF2C, KIF4A, KIF4B, KLF7, KLHDC3, KLHL28, KMT5A, KNG1, KNL1, KNTC1, KPNA3, KRT18, KRT75, LACTB2, LAD1, LAMB3, LANCL1, LBR, LCP1, LDLR, LENG8, LGI2, LHFPL2, LIMS1, LIN7A, LIPA, LIPH, LITAF, LMAN1, LMAN2, LPCAT4, LRFN2, LRRC7, LSM6, LUM, LY6E, LYPLAL1, MAGI3, MALL, MANF, MAP3K14, MAPK10, MAPK6, MAPRE1, MARCHF8, MAT2A, MBOAT2, MCM10, MCM4, MCMBP, MDC1, MED1, MED21, MEF2A, MEGF6, MELK, MESD, MEST, METAP1, METTL15, MEX3A, MEX3B, MEX3D, MGLL, MGST1, MIA3, MIEF1, MIF4GD, MINDY2, MINDY4, MIS18BP1, MLLT11, MMAA, MND1, MNS1, MOSMO, MPHOSPH6, MRPL57, MSN, MSRB3, MTBP, MTFP1, MTHFD1, MTHFD1L, MTHFD2, MTOR, MUTYH, MYBL1, MYBPC1, MYCBP, MYCBP2, MYDGF, MYL12A, MYL6, MYL9, MYO1C, MYO1D, MYO5C, N4BP1, NAP1L1, NAPEPLD, NAPG, NBPF1, NBPF19, NCAPG2, NCAPH, NCKIPSD, NDC80, NDUFB4, NECAP1, NECTIN4, NEDD4L, NEK2, NEK4, NELFCD, NEMP1, NFATC2IP, NFE2L1, NFE2L2, NFIB, NHLRC2, NINL, NIPA1, NKAPD1, NOD1, NOLC1, NOMO1, NOMO2, NOMO3, NONO, NOS3, NPAS2, NR1D2, NRCAM, NRIP1, NRN1, NT5DC3, NT5M, NUCB2, NUF2, NUP54, NUP62CL, NUSAP1, NWD1, NXF2, NXF2B, NXN, OCRL, ODF2, OIP5, OLFM2, OPRK1, ORMDL2, OSBPL10, OSBPL8, OSER1, OSGEP, OSTC, OSTCP2, OTULIN, OVGP1, OXR1, P2RX7, P4HA2, PA2G4, PARP12, PARP4, PARP9, PARVG, PCDHB8, PCK2, PCSK1N, PDE4C, PDIA3, PDIA4, PDLIM1, PDZD11, PEA15, PEBP4, PEDS1, PFAS, PFKP, PFN2, PGM2, PHF20L1, PHGDH, PHLPP2, PI4K2B, PIF1, PIGH, PIGT, PIK3AP1, PIK3R1, PIK3R2, PIMREG, PIP4K2A, PKNOX2, PLA2G2A, PLEKHA3, PLEKHA7, PLEKHB2, PLK1, PLPP3, PLPP5, PLPP6, PLS1, PNP, POC1A, POFUT1, POLQ, POLR3C, POLR3G, POMGNT1, POTEI, PPARG, PPFIBP1, PPIB, PPM1J, PPP1R12A, PPP1R14C, PPP2R2A, PRC1, PRDM4, PRDX4, PRIM1, PRKAA1, PRKCA, PRMT5, PROCR, PROS1, PRR36, PRSS27, PRUNE2, PSMA3, PSMB5, PTCD2, PTDSS1, PTGFR, PTGFRN, PTGR1, PTPN18, PTPRJ, PTPRR, PTTG1, PYCR3, PYM1, QKI, RAB27A, RAB3B, RACGAP1, RAD51C, RAD54B, RAET1L, RALA, RALBP1, RALYL, RAP2B, RAPGEF2, RAPGEF5, RARG, RASSF1, RASSF3, RBL1, RBL2, RBMS2, RCHY1, RCOR2, RELL1, RFC1, RFWD3, RGL1, RGS9, RHOT1, RINL, RIOX2, RIPK2, RIPOR2, RMDN3, RMI2, RNASEH2A, RNASEH2B, RNF122, RNF170, RNF214, RNGTT, ROM1, RPF2, RPL22L1, RPN1, RPN2, RPUSD3, RRAS, RRP12, RSRP1, RUMY1, RUMY2, RUMY3, RUMY4, RWDD4, S100A11, SAMD9, SARM1, SAT1, SBK1, SCARA3, SCMH1, SDC1, SDK1, SEC23A, SEC24C, SEC61A1, SEC61B, SEMA3C, SEMA6A, SENP1, SF3B6, SFPQ, SFR1, SFT2D2, SGO1, SGPP1, SH3BGRL, SH3D19, SHC1, SHLD2, SHMT2, SHROOM3, SI, SIAH1, SKA3, SLC10A3, SLC12A3, SLC16A9, SLC1A5, SLC20A1, SLC25A29, SLC25A34, SLC25A40, SLC29A2, SLC35G1, SLC38A2, SLC39A1, SLC39A14, SLC39A7, SLC39A8, SLC44A1, SLC5A6, SLC6A16, SLC6A9, SLC71A2, SLC7A1, SLC9A2, SLC9B2, SLC9D1, SLCO5A1, SMAD9, SMAGP, SMC5, SMIM13, SNAPC5, SNN, SNX10, SNX12, SOAT1, SORL1, SOX9, SP100, SP140L, SPA17, SPAG5, SPC25, SPDL1, SPECC1L, SPON2, SPRY4, SPRYD3, SPRYD7, SQSTM1, SREBF2, SRPRB, SSX2IP, ST13, ST3GAL4, ST7L, STAMBP, STBD1, STC2, STK39, STMN4, STOX2, STRBP, STT3A, STT3B, STX2, STX3, STX5, STYK1, SUPT4H1, SUV39H2, SYTL2, SZT2, TACSTD2, TADA2A, TAF9B, TAPBPL, TAX1BP1, TBC1D13, TBC1D31, TCF19, TCP11L1, TCTN3, TEP1, TES, TEX19, TGFBR1, TGOLN2, THEM4, THSD8, TIPARP, TLR3, TM2D3, TM7SF3, TMED10, TMED2, TMED9, TMEM106C, TMEM107, TMEM214, TMEM254, TMEM38B, TMEM65, TMEM87B, TMEM9B, TMPPE, TMPRSS11E, TMSB10, TMSB4X, TMX1, TNFRSF12A, TNFRSF19, TOP2A, TOR1AIP2, TP53INP1, TPM1, TPM4, TPX2, TRABD2B, TRAM1, TRAPPC2, TRIB3, TRIM49D1, TRIM49D2, TRIP10, TRIP13, TSC22D1, TSEN15, TSLIG3A, TSPAN13, TTC17, TTC3, TTC33, TTC39B, TTC4, TTLL5, TTYH3, TUBA1B, TUBA1C, TUBB3, TUBB4B, TUBE1, TUFT1, TUSC2, TUT4, TVP23B, TVP23C, TWNK, TXLNA, TXNDC12, TYRO3, TYRP1, UACA, UBE2Z, UBE3B, UBFD1, UBR7, UGDH, UGGT2, UGT2B10, UGT2B28, UGT8, UNC13B, USO1, USP15, USP24, USP39, UTP23, VAMP3, VASH2, VGF, VIPR1, VRK3, VTI1B, VWA7, VWF, WARS1, WASF3, WBP1L, WDR62, WNT5A, WWP1, XPNPEP1, XPOT, XRCC6, XTBD1, YBX3, YPEL1, ZBTB10, ZBTB16, ZCCHC10, ZDHHC20, ZFAND1, ZFHX4, ZFTA, ZFYVE1, ZMAT3, ZNF43, ZNF436, ZNF678, ZNF703, ZNFX1, ZWILCH, ZYX

Column: mmc11.xlsx-Feuil1-FC_1_adj_p_0_05
Genes (332): ABCD1, ACO2, ADAR, AKAP8L, ALDH6A1, ANAPC7, ANKRD11, ANKRD12, AP2B1, API5, ARHGEF2, ARRB2, ARVCF, ATP9A, BAZ1B, CANX, CASC3, CASP8AP2, CCAR2, CCDC112, CCT8L2, CDC20, CDC27, CDC42BPA, CDC6, CDH1, CENPV, CFAP410, CKAP4, CKB, CLASP2, CLK2, CLK3, CMTR1, CNDP2, COBLL1, COPB1, COPB2, COPS3, COPZ1, CS, CSTF1, CSTF2, CSTF2T, CSTF3, CTNNA1, CTNNB1, CTNND1, DAD1, DARS2, DAZAP1, DCP2, DDX18, DDX21, DDX28, DENND2B, DENND6B, DERL2, DHCR7, DHRS2, DIS3, DNAJA3, DSG2, DTL, DUSP11, EDC4, EEFSEC, EEPD1, EIF2AK2, EIF4A1, EIF4A3, ELAVL1, ELOA, ENO1, EPB41L4B, ERAL1, ERCC6L, ESCO2, EXD2, F8A1, FAM110A, FAM111B, FAM76A, FAM89A, FH, FHDC1, FLOT1, FLOT2, FUBP1, FUBP3, FYTTD1, GANAB, GBF1, GDF15, GDI2, GEMIN5, GGCX, GKAP1, GNAI1, GNAI2, GNAI3, GNAQ, GNAS, GNG12, GNL2, GNL3, GNL3L, GOLM2, GPATCH4, GPBP1L1, GRSF1, GTF2I, GTPBP8, GULP1, H1-2, H2AC21, HACD3, HADHA, HADHB, HBS1L, HDGF, HDLBP, HLTF, HNRNPA0, HNRNPA1, HNRNPA2B1, HNRNPA3, HNRNPC, HNRNPF, HNRNPH2, HNRNPM, HOOK2, HRAS, HSP90B1, HSPD1, HUWE1, IFIT5, IPPK, IQGAP1, IQGAP3, ISG20L2, ITSN2, JUP, KIF21A, KIF2C, KIN, KRR1, LARP4, LBR, LEO1, LLPH, LRPPRC, LYAR, LYN, MACF1, MAP1A, MAP1B, MAP1S, MAP2K7, MAPRE1, MARCKSL1, MARK2, MARK3, MAST2, MAST3, MATR3, MBIP, MBNL1, MDN1, MELK, METTL17, MKI67, MMAA, MOGS, MOV10, MTA2, MTFMT, MTMR10, MTPAP, MYEF2, MYO1B, MYO1D, MYO5C, N4BP2, NAP1L1, NAP1L4, NCBP1, NCBP2, NDUFAF6, NEK1, NELFE, NHP2, NKAPD1, NME2, NOL7, NOP56, NPM1, NPM3, NSUN6, NUBP2, NUFIP1, NUSAP1, OGDH, PARG, PARP1, PBK, PCBP1, PCBP2, PDIA5, PECR, PELP1, PHF8, PIGM, PKP4, PLEC, PLEKHA6, PLEKHJ1, PLK1, PNPT1, POM121C, POP1, PPFIBP2, PPIA, PRDX1, PRDX6, PREB, PRKRA, PRPF38B, PRR36, PRUNE2, PSIP1, PSMC6, PSMD11, PSMD3, PTCD1, PTRH1, PUM1, PUM2, PXK, QPCTL, RAB11FIP1, RAB11FIP2, RAD17, RALY, RBM15, RBM15B, RBM39, RBM47, RBMX2, RC3H1, RC3H2, RCC2, RCL1, REXO5, RFC2, RFC3, RFC4, RFC5, RHOT2, RMP64, RNASEH1, RPP38, RPRD1B, RPS19BP1, RPUSD3, RRAS, RRAS2, SAFB, SAFB2, SECISBP2L, SELENBP1, SEPTIN10, SEPTIN11, SLTM, SMNDC1, SMPDL3B, SNAP23, SNAPC4, SPATA33, SPATS2L, SPMAP2L, SRCAP, SRRM1, SRRT, SSB, SSR1, STAU1, STAU2, STIP1, SUGP1, SURF6, SYT4, SYT7, TALDO1, TARBP2, TARDBP, TBC1D9B, TBL2, TCEA2, TFB1M, TIAL1, TMEM33, TOE1, TP53BP1, TPR, TRA2A, TRA2B, TRAPPC8, TRIM28, TRIM56, TTC8, UBR5, UBTF, UFD1, UTP20, UTRN, VCP, YBX3, YEATS2, YES1, YTHDF2, ZC3H11A, ZC3H18, ZCCHC4, ZMYM2, ZMYM4, ZNF512B, ZNF627, ZNF638, ZNF692, ZNHIT6, ZZZ3

Column: mmc12.xlsx-Feuil1-Table_S11_RAP-MS_identified_proteins_that_contain_either_RNA-binding_domain_RNA-recognition_motif_or_double-stranded_RNA-binding_domain
Genes (41): ADAR, CSTF2, CSTF2T, DAZAP1, DDX21, EIF2AK2, ELAVL1, GRSF1, HNRNPA0, HNRNPA1, HNRNPA2B1, HNRNPA3, HNRNPC, HNRNPF, HNRNPH2, HNRNPM, LARP4, MATR3, MYEF2, NCBP2, NELFE, PRKRA, RALY, RBM15, RBM15B, RBM39, RBM47, RBMX2, SAFB, SAFB2, SLTM, SRRT, SSB, STAU1, STAU2, TARBP2, TARDBP, TIAL1, TRA2A, TRA2B, ZNF638

Column: mmc13.xlsx-Advanced_Search_RBP2GO_Proteins-Unnamed_10
Genes (267): ABCD1, ACO2, ADAR, AKAP8L, ALDH6A1, ANAPC7, AP2B1, API5, ARHGEF2, ARVCF, BAZ1B, CALM1, CANX, CASC3, CCAR2, CDC20, CDC27, CDC42BPA, CDC6, CDH1, CENPV, CKAP4, CKB, CLASP2, CLK2, CLK3, CMTR1, CNDP2, COPB1, COPB2, COPS3, COPZ1, CS, CSTF1, CSTF2, CSTF2T, CSTF3, CTNNA1, CTNNB1, CTNND1, DAD1, DARS2, DAZAP1, DCP2, DDX18, DDX21, DDX28, DHCR7, DIS3, DNAJA3, DSG2, DTL, DUSP11, EDC4, EEFSEC, EIF2AK2, EIF4A1, EIF4A3, ELAVL1, ELOA, ENO1, ERAL1, ERCC6L, ESCO2, EXD2, FAM111B, FH, FLOT1, FLOT2, FUBP1, FUBP3, FYTTD1, GANAB, GBF1, GDI2, GEMIN5, GNAI2, GNAI3, GNAS, GNB1, GNG12, GNL2, GNL3, GNL3L, GPATCH4, GPBP1L1, GRSF1, GTF2I, GTPBP8, H1-2, H2AC21, HACD3, HADHA, HADHB, HBS1L, HDGF, HDLBP, HLTF, HNRNPA0, HNRNPA1, HNRNPA2B1, HNRNPA3, HNRNPC, HNRNPF, HNRNPH2, HNRNPM, HRAS, HSP90B1, HSPD1, HUWE1, IFIT5, IQGAP1, IQGAP3, ISG20L2, JUP, KIF2C, KIN, KRR1, LARP4, LBR, LEO1, LLPH, LRPPRC, LYAR, MACF1, MAP1A, MAP1B, MAP1S, MAPRE1, MARCKSL1, MARK2, MARK3, MATR3, MBNL1, MDN1, METTL17, MKI67, MMAA, MOGS, MOV10, MTA2, MTFMT, MTPAP, MYEF2, MYO1B, N4BP2, NAP1L1, NAP1L4, NCBP1, NCBP2, NELFE, NHP2, NKAPD1, NME2, NOL7, NOP56, NPM1, NPM3, NSUN6, NUBP2, NUFIP1, NUSAP1, OGDH, PARG, PARP1, PBK, PCBP1, PCBP2, PELP1, PHF8, PKP4, PLEC, PLK1, PNPT1, POM121C, POP1, PPIA, PRDX1, PRDX6, PREB, PRKRA, PRPF38B, PSIP1, PSMC6, PSMD11, PSMD3, PTCD1, PTRH1, PUM1, PUM2, RAB11FIP1, RAD17, RALY, RBM15, RBM15B, RBM39, RBM47, RBMX2, RC3H1, RC3H2, RCC2, RCL1, REXO5, RFC2, RFC3, RFC4, RFC5, RHOT2, RMP64, RNASEH1, RPP38, RPRD1B, RPS19BP1, RPUSD3, RRAS2, SAFB, SAFB2, SECISBP2L, SELENBP1, SEPTIN11, SLTM, SMNDC1, SNAP23, SNAPC4, SNRPB, SPATS2L, SRCAP, SRRM1, SRRT, SSB, SSR1, STAU1, STAU2, STIP1, SUGP1, SURF6, TALDO1, TARBP2, TARDBP, TBC1D9B, TBL2, TFB1M, TIAL1, TMEM33, TOE1, TP53BP1, TPR, TRA2A, TRA2B, TRIM28, TRIM56, UBR5, UBTF, UFD1, UTP20, UTRN, VCP, YBX3, YES1, YTHDF2, ZC3H11A, ZC3H18, ZMYM2, ZMYM4, ZNF638, ZNF692, ZNHIT6

Column: mmc14.xlsx-plot-nucleus
Genes (194): ADAR, AKAP8L, ANAPC7, ANKRD11, ANKRD12, API5, ARRB2, ARVCF, BAZ1B, CALM3, CASC3, CASP8AP2, CCAR2, CDC20, CDC27, CDC6, CENPV, CHCHD2, CKB, CLK2, CLK3, CMTR1, COPS3, CSTF1, CSTF2, CSTF2T, CSTF3, CTNNB1, DAZAP1, DCP2, DDX18, DDX21, DDX28, DHCR7, DHRS2, DIS3, DNAJA3, DTL, DUSP11, EDC4, EIF4A3, ELAVL1, ELOA, ENO1, ESCO2, FAM76A, FH, FUBP1, FUBP3, FYTTD1, GDF15, GEMIN5, GNAS, GNL2, GNL3, GNL3L, GPATCH4, GTF2I, H1-2, H2AC21, HDGF, HLTF, HNRNPA0, HNRNPA1, HNRNPA2B1, HNRNPA3, HNRNPC, HNRNPF, HNRNPH2, HNRNPM, HRAS, HUWE1, IQGAP1, JUP, KIN, KRR1, LBR, LEO1, LRPPRC, LYAR, LYN, MAP1S, MAP2K7, MARK2, MATR3, MBIP, MBNL1, MDN1, MKI67, MTA2, MYEF2, NAP1L1, NAP1L4, NCBP1, NCBP2, NDUFAF6, NEK1, NELFE, NHP2, NOL7, NOP56, NPM1, NPM3, NUFIP1, NUSAP1, OGDH, PARG, PARP1, PBK, PCBP1, PCBP2, PELP1, PHF8, PLK1, POM121C, POP1, PPIA, PRDX1, PRDX6, PREB, PRKRA, PRUNE2, PSIP1, PSMC6, PSMD3, PUM1, PUM2, PXK, RAB11FIP2, RAD17, RALY, RBM15, RBM15B, RBM39, RBMX2, RCC2, RCL1, REXO5, RFC2, RFC3, RFC4, RFC5, RPP38, RPRD1B, RPS19BP1, SAFB, SAFB2, SELENBP1, SLTM, SMNDC1, SNAP23, SNAPC4, SNRPB, SNRPN, SPATS2L, SRCAP, SRRM1, SRRT, SSB, STAU2, STIP1, SUGP1, SURF6, TALDO1, TARBP2, TARDBP, TCEA2, TIAL1, TMEM33, TOE1, TP53BP1, TPR, TRA2A, TRA2B, TRIM28, TRIM56, UBR5, UBTF, UFD1, UTP20, UTRN, VCP, YBX3, YEATS2, YTHDF2, ZC3H11A, ZC3H18, ZCCHC4, ZMYM2, ZNF512B, ZNF638, ZNF692, ZRSR2, ZZZ3

Column: mmc14.xlsx-plot-cytop
Genes (199): ABCD1, ACO2, ADAR, AKAP8L, ALDH6A1, ANAPC7, ANKRD11, AP2B1, API5, ARHGEF2, ARRB2, ARVCF, ATP9A, CALM1, CALM2, CALM3, CANX, CASP8AP2, CCAR2, CCT8L2, CDC20, CDC42BPA, CDH1, CENPV, CFAP410, CHCHD2, CKAP4, CKB, CLASP2, CNDP2, COPB1, COPB2, COPS3, COPZ1, CS, CTNNB1, CTNND1, DAD1, DARS2, DAZAP1, DCP2, DDX21, DDX28, DERL2, DHCR7, DHRS2, DIS3, DNAJA3, DTL, EDC4, EIF2AK2, EIF4A1, EIF4A3, ELAVL1, ENO1, EPB41L4B, ERAL1, ESCO2, EXD2, F8A1, FH, FHDC1, FLOT1, FLOT2, FUBP3, GANAB, GBF1, GDF15, GDI2, GEMIN5, GNAI1, GNAI2, GNAI3, GNAQ, GNAS, GNB1, GNB2, GNL3L, GOLM2, GRSF1, GTPBP8, HACD3, HADHA, HADHB, HBS1L, HDGF, HDLBP, HNRNPA2B1, HNRNPC, HNRNPF, HOOK2, HRAS, HSP90B1, HSPD1, HUWE1, IPPK, IQGAP1, ITSN2, JUP, KIF21A, KIF2C, LARP4, LBR, LRPPRC, LYN, MACF1, MAP1B, MAP1S, MAP2K7, MAPRE1, MARK2, MARK3, MBIP, MBNL1, MDN1, MELK, METTL17, MMAA, MOGS, MOV10, MTFMT, MTMR10, MTPAP, MYO1B, MYO1D, NAP1L4, NCBP1, NCBP2, NDUFAF6, NEK1, NME2, NOL7, NPM1, NSUN6, OGDH, PARP1, PCBP1, PCBP2, PDIA5, PECR, PIGM, PKP4, PLEC, PLK1, PNPT1, PPFIBP2, PPIA, PRDX1, PRDX6, PREB, PRKRA, PRUNE2, PSIP1, PSMC6, PSMD11, PSMD3, PTCD1, PUM1, PUM2, PXK, QPCTL, RAB11FIP1, RAB11FIP2, RC3H1, RHOT2, RPUSD3, RRAS2, SAFB2, SEPTIN10, SEPTIN11, SNAP23, SNRPB, SPATS2L, SSR1, STAU1, STAU2, STIP1, SYT4, SYT7, TALDO1, TARBP2, TARDBP, TBL2, TFB1M, TIAL1, TMEM33, TP53BP1, TPR, TRAPPC8, TRIM56, UBR5, UFD1, UTRN, VCP, YBX3, YES1, YTHDF2, ZCCHC4, ZMYM2
